Paper: PMC8859869
Gene lists read by software from the paper's tables and supplementary files (Rummagene). Names were converted to human gene symbols, whatever the organism studied; row order is not kept.

Column: fgeed-04-781531.nxml--Gene
Caption: including B2M, were highly affected by Cas9/RNP treatment and were exclusive to the B2M-KO-TSC (**Table 1**)  Whole genome sequencing and Churchill analysis of off target edits in B2M-KO TSCFrequencyIn B2M KO (%)B2MKMT2MT-NDDUSP23PCDHA8ARID1ARBM6SLC22A2ILKCoding sequenceRGS5ZBTB6SCYL2KMT2AGBE1DNAJC27HNRNPF
Genes (14): B2M SLC22A2 PCDHA8 ILK DUSP23 DNAJC27 RBM6 GBE1 KMT2A ZBTB6 SCYL2 RGS5 ARID1A HNRNPF
